Paper: PMC3396596
Source: Rummagene, which extracts columns of genes from supplementary tables. Genes are given as human symbols even where the study used another organism, and not in the table's order.

Column: pone.0040649.s009.doc-0-Human_homolog
Caption: HES/HEY genes in human, fruit fly and zebrafish in Table 1 and Table S2, **S3**  28 HES/HEY genes in zebrafish (Zv9). (DOC)  Click here for additional data file
Genes (12): HES2, BHLHE40, HELT, HEY2, BHLHE41, HES1, HEYL, HES5, HEY1, HES3, HES7, HES6

Column: pone.0040649.s010.xls-Sheet1-Summary_of_the_exon_and_intron_loss_for_HES_HEY_genes_in_human_zebrafish_fruit_fly
Caption: fusion/intron loss in human, zebrafish and fruit fly compared with the sponge HEY (gi|340377873|) (**Table S4**)  The exon loss, exon fusion/intron loss of HES/HEY in human, zebrafish and fruit fly. All the sequences were compared with the sponge HEY gi|340377873|ref|XP_003387453.1|, which is considered as the ancestor of HES/HEY.(XLS)  Click here for additional data file
Genes (11): HES6, HES7, HEYL, HELT, HES4, HES1, HES3, HES5, HES2, HEY1, HEY2
